Paper: PMC9983236
Gene lists read by software from the paper's tables and supplementary files (Rummagene). Names were converted to human gene symbols, whatever the organism studied; row order is not kept.

Column: 12885_2023_10675_MOESM1_ESM.xlsx-Tabele_S1a-Unnamed_4
Caption: Supplementary Material 1
Genes (26): AXL, CCL3, CCL3L1, CCL3L3, CCL4, CCR1, CD44, CD74, CSF1R, EREG, GRN, HLA-DPA1, HLA-DPB1, ICAM1, IL15, LAMP1, LGALS9, NRP1, NRP2, SPP1, TGFB1, TNF, TNFRSF10B, TNFRSF1B, TNFSF12, WNT5A

Column: 12885_2023_10675_MOESM1_ESM.xlsx-Tabele_S1a-Unnamed_5
Caption: Supplementary Material 1
Genes (41): AREG, CCL15, CD44, CD47, CELSR2, COPA, CSF1, DAG1, DPP4, EGFR, FAM3C, FAS, FGFR2, FZD5, GRN, HBEGF, IDE, IL15RA, LRP1, MET, MIF, MRC2, PTGER4, PTPRK, PTPRS, RIPK1, SEMA3C, SEMA4C, SLC1A5, SLC7A1, SORL1, SORT1, TGFBR3, TNFRSF12A, TNFRSF1A, TNFRSF25, TNFSF10, TNFSF13B, TNFSF9, VEGFA, VEGFB

Column: 12885_2023_10675_MOESM1_ESM.xlsx-Table_S1b-Unnamed_4
Caption: Supplementary Material 1
Genes (28): ANXA1, CCL3, CCL5, CD40, CD44, CD99, COPA, CSF1, CXCL17, EGFR, FGF2, FGFR2, FZD6, HLA-C, HLA-F, HLA-G, LGALS9, MDK, MIF, NAMPT, PDGFB, PGRMC2, PLXNB1, SAA1, TFRC, TNFRSF1A, TNFRSF1B, VEGFA

Column: 12885_2023_10675_MOESM1_ESM.xlsx-Table_S1b-Unnamed_5
Caption: Supplementary Material 1
Genes (30): CCL4L2, CCR1, CD44, CD83, COLEC12, FAM3C, FLT1, FPR1, FPR2, FPR3, GPR35, GRN, HAVCR2, HBEGF, IL1B, IL1RN, LILRB1, LRP1, MRC2, OSM, P2RY6, PILRA, SEMA4D, SIRPA, SORL1, SORT1, TGFB1, TNFRSF14, TNFSF13B, WNT5A

Column: 12885_2023_10675_MOESM1_ESM.xlsx-Table_S3-Unnamed_6
Caption: Supplementary Material 1
Genes (1348): A2M, ABCC3, ABCC8, ABHD2, ABL2, ABRACL, ACAP1, ACKR1, ACP5, ACTA2, ACTB, ACTG2, ACTN4, ACVRL1, ADAM15, ADAMTS1, ADAMTS4, ADAMTS9, ADCY3, ADCY4, ADCYAP1, ADGRF5, ADGRL4, ADIRF, ADM5, ADRA2A, AEBP1, AGR2, AGR3, AHCYL1, AIF1, AKAP12, AKAP7, AKR1B10, AKR1C3, AKR7A3, ALB, ALCAM, ALDH1A1, ALKAL2, ALOX5AP, AMBP, AMN, AMY2A, AMY2B, ANGPT2, ANKRD36C, ANPEP, ANTXR1, ANXA10, ANXA2, ANXA3, ANXA4, AP1S2, AP2S1, APLNR, APLP1, APOC1, APOD, APOE, APOLD1, APP, AQP1, AQP8, ARF4, ARFGEF3, ARGLU1, ARHGAP29, ARHGDIB, ARHGEF15, ARID5B, ARL4A, ARL6IP1, ARPC2, ARPC3, ARRB2, ASAH1, ASB9, ASPN, ATP1A1, ATP1B1, ATP1B3, ATP6V0B, ATP6V1B2, ATP6V1F, BACE2, BANK1, BASP1, BCAM, BCAS4, BCL2A1, BEX1, BEX2, BEX3, BEX4, BGN, BHLHE40, BICC1, BIK, BIRC3, BLK, BMPR2, BTG1, BTG2, BTNL9, C11orf96, C12orf75, C19orf33, C1QA, C1QB, C1QC, C1QTNF1, C1QTNF3, C1R, C1S, C1orf162, C1orf54, C3, C3AR1, C5AR1, C6, C7, CA2, CA4, CALCRL, CALD1, CALHM6, CALU, CAMK2N1, CAPG, CAPN8, CASKIN2, CAV1, CAVIN1, CAVIN2, CAVIN3, CCDC102B, CCDC80, CCDC85B, CCL14, CCL2, CCL20, CCL3, CCL4, CCL5, CCN1, CCN2, CCND1, CCR7, CD14, CD163, CD19, CD2, CD200, CD22, CD247, CD27, CD320, CD34, CD36, CD37, CD38, CD3D, CD3E, CD3G, CD44, CD48, CD52, CD53, CD55, CD59, CD63, CD68, CD69, CD7, CD74, CD79A, CD79B, CD81, CD86, CD93, CD99, CDC37, CDC42EP1, CDC42EP3, CDH1, CDH11, CDH5, CDH6, CEACAM5, CEACAM6, CEBPB, CEBPD, CEL, CELA2A, CELA2B, CELA3A, CELA3B, CELF2, CEMIP2, CERCAM, CFB, CFD, CFH, CFTR, CHGA, CHGB, CHN1, CHPF, CIRBP, CITED2, CITED4, CKB, CKLF, CLDN10, CLDN18, CLDN3, CLDN4, CLDN5, CLDN7, CLEC10A, CLEC11A, CLEC14A, CLEC2B, CLEC5A, CLEC7A, CLIC2, CLIC4, CLPS, CLTB, CLU, CMIP, CNN1, CNN3, COL10A1, COL11A1, COL12A1, COL14A1, COL15A1, COL17A1, COL18A1, COL1A1, COL1A2, COL3A1, COL4A1, COL4A2, COL5A1, COL5A2, COL6A1, COL6A2, COL6A3, COL8A1, COMP, COMTD1, COPE, CORO1A, COTL1, COX4I2, COX6B1, COX7A1, COXFA4L2, COXFA4L3, CPA1, CPA2, CPB1, CPE, CPEB4, CPLX1, CPM, CPVL, CREB3L1, CREB3L2, CRELD2, CRIM1, CRIP1, CRIP2, CRISPLD2, CRYAB, CRYBA2, CSF1R, CSF2RA, CSRP1, CSRP2, CST1, CST3, CST7, CSTA, CSTB, CTHRC1, CTNNB1, CTRB1, CTRB2, CTRC, CTRL, CTSB, CTSC, CTSD, CTSE, CTSH, CTSK, CTSL, CTSS, CTSW, CTSZ, CUZD1, CXADR, CXCL12, CXCL14, CXCL16, CXCL17, CXCL5, CXCL6, CXCL8, CXCR4, CYB5A, CYBA, CYBB, CYBRD1, CYP1B1, CYP3A5, CYRIB, CYSTM1, CYTIP, CYYR1, DCDC2, DCK, DCN, DDIT4, DEFB1, DEPP1, DERL3, DHRS2, DIO2, DIPK2B, DKK3, DLC1, DLK1, DMKN, DNAJB9, DNAJC12, DOCK9, DPT, DPYSL3, DSG2, DSP, DSTN, DUOX2, DUSP1, DUSP23, DUSP6, EAF2, EBF1, ECE1, ECSCR, EDN1, EDN3, EEF1A1, EEF1A2, EEF1B2, EEF2, EFEMP1, EFEMP2, EFHD1, EFNB2, EGFL6, EGFL7, EGR1, EHD2, EHD4, EIF1AY, EIF3L, ELAPOR1, ELAVL4, ELF3, ELK3, ELMO1, ELN, EMCN, EMILIN1, EMP1, EMP2, EMP3, ENG, ENPEP, ENPP2, ENTPD1, EPAS1, EPCAM, EPS8, EPS8L3, ERBB3, ERG, ERICH5, ERLEC1, ERO1B, ERP27, ERRFI1, ESAM, ETS1, ETS2, EVI2B, EVL, EZR, F2R, F2RL3, FABP4, FABP5, FAIM, FAM107A, FAM110D, FAM162B, FAM167B, FAM3B, FAP, FBLN1, FBLN2, FBLN5, FBN1, FBP1, FBXO21, FBXO32, FCER1G, FCGR1A, FCGR2A, FCGR2B, FCGR3A, FCGRT, FCN1, FCN3, FCRL5, FCRLA, FDFT1, FGF7, FGGY, FGL2, FHL1, FHL2, FIBIN, FILIP1L, FKBP10, FKBP11, FKBP1A, FKBP2, FKBP7, FLNA, FLRT2, FLT1, FN1, FNDC1, FOSL2, FPR1, FRZB, FSTL1, FSTL3, FTH1, FTL, FXYD1, FXYD2, FXYD3, FXYD5, FYB1, G6PC2, GABARAP, GAD2, GADD45B, GAMT, GARRE1, GAS1, GASK1B, GATM, GCNT3, GDF15, GEM, GFUS, GGT1, GGT5, GIMAP1, GIMAP4, GIMAP5, GIMAP6, GIMAP7, GJA1, GJA4, GJB2, GJC1, GJD2, GLIPR1, GLIS3, GLRX, GLT8D2, GLUL, GMFG, GMNN, GNAI2, GNAS, GNG11, GOLM1, GP2, GPNMB, GPR146, GPR171, GPR183, GPRC5A, GPSM3, GPX1, GPX2, GPX3, GPX8, GRAMD1A, GREM1, GRN, GSN, GSTA1, GSTA2, GSTO1, GSTP1, GTF2I, GYPC, GZMA, H1-0, H1-10, H1-2, H2AZ1, H2BC12, H4C3, HADH, HAVCR2, HBB, HCFC1R1, HCLS1, HCST, HDAC7, HECW2, HEG1, HEPACAM2, HERPUD1, HES1, HES4, HEY1, HEYL, HHEX, HIGD1B, HLA-C, HLA-DMA, HLA-DMB, HLA-DOB, HLA-DPA1, HLA-DPB1, HLA-DQA1, HLA-DQA2, HLA-DQB1, HLA-DRA, HLA-DRB1, HLA-E, HM13, HMGA1, HMGB1, HMGB2, HMGN1, HMGN2, HMGN3, HMOX1, HNF1B, HNRNPA1, HOMER2, HOPX, HSD17B2, HSP90B1, HSPA1A, HSPA5, HSPB1, HSPE1, HSPG2, HTRA1, HTRA3, HVCN1, HYAL2, IAPP, ICAM2, ICAM3, ID1, ID2, ID3, ID4, IDS, IER2, IFI16, IFI27, IFI30, IFI6, IFITM1, IFITM2, IFITM3, IFNGR1, IFT172, IGF1, IGF2, IGFBP2, IGFBP3, IGFBP4, IGFBP5, IGFBP6, IGFBP7, IGFL2, IGLL5, IGSF6, IL2RG, IL32, IL33, IL3RA, IL6ST, IL7R, INAVA, INHBA, INHBB, INS, INSM1, INSR, IRAG2, IRF8, ISG20, ISLR, ISYNA1, ITGA1, ITGA5, ITGA6, ITGB1, ITGB2, ITGB4, ITGB5, ITGBL1, ITIH5, ITM2A, ITM2B, ITM2C, JAM2, JAML, JCHAIN, JMJD1C, JPT1, JSRP1, JUNB, JUP, KANK3, KCNE4, KCNJ15, KCNJ16, KCNJ8, KCNK1, KCNK16, KCTD12, KDR, KIF12, KLF13, KLF2, KLF5, KLK1, KLK10, KLK11, KLRB1, KRT17, KRT18, KRT19, KRT23, KRT7, KRT8, KRTCAP2, KTN1, LAD1, LAIR1, LAMA3, LAMB1, LAMB3, LAMC2, LAMP5, LAPTM4A, LAPTM5, LAT, LBH, LCK, LCN2, LCP1, LDB2, LDHB, LDLR, LEFTY1, LGALS1, LGALS2, LGALS3, LGALS4, LGMN, LHFPL6, LIFR, LILRB4, LIMCH1, LIMD2, LIMS2, LIPA, LIPH, LMAN1, LMAN2, LMCD1, LMNA, LMO2, LMO4, LMO7, LMOD1, LOX, LOXL1, LPCAT4, LPP, LRP1, LRRC32, LSP1, LSR, LST1, LTB, LTBP1, LTBP2, LUM, LXN, LY6D, LY6E, LY6H, LY86, LY96, LYZ, MACROD2, MACROH2A1, MAFB, MAL2, MALL, MANF, MAP1B, MAP3K20, MAP3K7CL, MARCKS, MARCKSL1, MARCO, MAST4, MATN3, MCAM, MCF2L, MCTP1, MDK, MEF2C, MEI1, MEIS2, MFAP2, MFAP4, MFAP5, MFGE8, MFSD1, MGLL, MGP, MGST1, MIA, MIDN, MLPH, MLXIPL, MMP1, MMP11, MMP14, MMP2, MMP7, MMRN2, MNDA, MOXD1, MPC2, MRC2, MRLN, MRPL33, MRTFB, MS4A1, MS4A4A, MS4A6A, MS4A7, MSLN, MSN, MSR1, MT-CO1, MT-CO3, MT-ND3, MT1A, MT1E, MT1F, MT1G, MT1H, MT1M, MT1X, MT2A, MTHFD2, MTUS1, MUC1, MUC13, MUC5AC, MUC6, MUCL3, MXRA5, MXRA8, MYCT1, MYDGF, MYH11, MYH14, MYH9, MYL6, MYL9, MYLK, MZB1, NBL1, NCF1, NCF2, NCOA7, NDRG1, NDRG2, NEDD9, NES, NEUROD1, NEXN, NFIB, NFKBIA, NHERF2, NID1, NKG7, NKX2-2, NLRP1, NNMT, NOSTRIN, NOTCH3, NOTCH4, NOVA1, NPC2, NPDC1, NPTX2, NQO1, NR2F2, NR4A1, NRN1, NRP1, NTM, NTRK2, NUCB2, NUDT4, NUPR1, OAZ1, OAZ2, OCIAD2, OCLN, OGN, OLFM4, OLFML3, OLR1, OMD, ONECUT2, OSTC, OTULINL, PABPC1, PALLD, PALMD, PAM, PARP1, PARVB, PAX6, PBX1, PCDH17, PCLO, PCOLCE, PCP4, PCSK1, PCSK1N, PCSK2, PDCD4, PDE4C, PDGFRA, PDGFRB, PDGFRL, PDIA2, PDK1, PDK4, PDLIM1, PDLIM2, PDLIM3, PDPN, PDZK1IP1, PEBP1, PEG10, PEMT, PERP, PFKFB2, PFN1, PFN2, PGC, PGF, PHGDH, PHGR1, PHLDA1, PHLDA2, PI3, PIGR, PIK3C2A, PIK3IP1, PIK3R3, PIM2, PKHD1, PKP3, PLA2G10, PLA2G1B, PLA2G7, PLAAT3, PLAC8, PLAC9, PLAU, PLAUR, PLCB1, PLD3, PLIN2, PLN, PLPP1, PLPP2, PLPP3, PLPP5, PLS1, PLTP, PLVAP, PLXDC1, PLXDC2, PLXND1, PMEPA1, PMP22, PNLIP, PNLIPRP1, PNP, PODN, PODXL, POSTN, POU2AF1, POU2F2, PPDPF, PPIB, PPIC, PPP1R14A, PPP1R1A, PPP1R1B, PPT1, PPY, PRCP, PRDX2, PRDX4, PRELP, PRF1, PRKCH, PRMT1, PROX1, PRR15L, PRRX1, PRSS1, PRSS23, PRSS3, PRSS8, PSAP, PSCA, PSENEN, PTEN, PTGDS, PTGIR, PTK7, PTMS, PTP4A3, PTPN6, PTPRB, PTPRC, PTPRCAP, PTPRM, PTPRN, PTTG1, PYCARD, QDPR, QPCT, RAB11FIP1, RAB13, RAB25, RAB31, RAB3IP, RABAC1, RAC2, RACK1, RAI14, RAMP1, RAMP2, RAMP3, RARRES1, RARRES2, RASD1, RASIP1, RBP1, RBP4, RBP7, RCAN1, RCN3, RCSD1, RDX, REG1A, REG1B, REG3A, REG3G, REG4, RERGL, RETN, RGCC, RGS1, RGS10, RGS16, RGS2, RGS5, RHOB, RHOBTB3, RHOG, RHOH, RIC3, RNASE1, RNASE6, RNASET2, RNF130, ROBO4, RPGR, RPL10, RPL10A, RPL11, RPL13, RPL13A, RPL15, RPL17, RPL18, RPL18A, RPL19, RPL21, RPL23A, RPL26, RPL27, RPL27A, RPL3, RPL30, RPL32, RPL34, RPL39, RPL4, RPL41, RPL5, RPL6, RPL7, RPL8, RPL9, RPLP2, RPN2, RPS10, RPS12, RPS13, RPS14, RPS15A, RPS16, RPS18, RPS19, RPS2, RPS20, RPS21, RPS23, RPS25, RPS27, RPS27A, RPS28, RPS29, RPS3, RPS3A, RPS4X, RPS4Y1, RPS5, RPS6, RPS7, RPS8, RPSA, RPSA2, RRBP1, S100A10, S100A11, S100A13, S100A14, S100A16, S100A4, S100A6, S100A8, S100A9, S100P, S1PR1, SAMHD1, SAMSN1, SARAF, SASH1, SAT1, SAT2, SCD5, SCG2, SCG3, SCG5, SCGB2A1, SCGN, SCTR, SDC1, SDC2, SDC4, SDCBP, SDCBP2, SDF2L1, SEC11C, SEC14L1, SEC61B, SEL1L, SEL1L3, SELENOK, SELENOM, SELENON, SELENOS, SELL, SERINC2, SERP1, SERPINA1, SERPINA5, SERPINA6, SERPINE1, SERPINE2, SERPINF1, SERPING1, SERPINH1, SERPINI2, SEZ6L2, SFN, SFRP2, SFRP4, SFRP5, SFTA2, SGK1, SH3BGRL, SH3BGRL3, SH3BP5, SH3YL1, SHISAL2B, SHROOM3, SLA, SLAMF7, SLC11A1, SLC26A2, SLC2A3, SLC30A8, SLC37A4, SLC3A1, SLC40A1, SLC44A4, SLC4A4, SLCO2A1, SLIT3, SLPI, SMARCB1, SMIM14, SMIM22, SMIM24, SMOC2, SNAP25, SNCG, SNRK, SNTB2, SNX10, SNX3, SOCS2, SOCS3, SOD2, SOD3, SORBS2, SOX17, SOX18, SOX4, SOX7, SOX9, SPAG4, SPARC, SPARCL1, SPATS2L, SPCS1, SPCS2, SPCS3, SPI1, SPINK1, SPINT1, SPINT2, SPOCK2, SPON2, SPP1, SPRY1, SPTBN1, SQSTM1, SRGN, SRP14, SRPX, SSPN, SSR3, SSR4, SST, ST14, ST6GAL1, STARD10, STC1, STEAP4, STK17A, STMN2, STOM, SUB1, SUGCT, SULF1, SULF2, SULT1C2, SUPT5H, SWAP70, SYCN, SYNPO, SYNPO2, SYT13, SYT7, TACC1, TACSTD2, TAGLN, TAGLN2, TBC1D10C, TBX2, TCEA3, TCEAL9, TCF4, TCIM, TCL1A, TEK, TENT5C, TESC, TFF1, TFF2, TFF3, TFPI, TFPI2, TGFB1I1, TGFBI, TGFBR2, TGFBR3, TGM2, THBD, THBS1, THBS2, THSD7A, THY1, TIE1, TIGIT, TIMP1, TIMP2, TIMP3, TINAGL1, TM4SF1, TM4SF18, TM4SF4, TMBIM1, TMC5, TMEM119, TMEM158, TMEM204, TMEM258, TMEM45A, TMEM54, TMEM59, TMEM88, TMEM97, TMPRSS4, TMSB4X, TMTC1, TNFAIP6, TNFAIP8, TNFRSF17, TNFSF13B, TNS1, TNS2, TOB1, TPD52, TPM1, TPM2, TPM4, TPP1, TPPP3, TPST2, TRAF3IP3, TRAM1, TREM2, TRIM29, TRIM54, TSC22D1, TSC22D3, TSHZ2, TSPAN1, TSPAN13, TSPAN3, TSPAN7, TSPAN8, TSPO, TSTD1, TTC3, TTR, TUBA1A, TUSC3, TXN, TXNDC11, TXNDC15, TXNDC5, TXNIP, TYMP, TYROBP, UBD, UBE2J1, UCHL1, UCP2, UGT2A3, UPP1, UTRN, VAMP2, VAMP5, VAMP8, VCAN, VIM, VKORC1, VPREB3, VSIG2, VSIG4, VTN, VWA1, VWF, WDR74, WFDC2, WWTR1, XBP1, YBX3, YWHAH, ZBP1, ZBTB20, ZFP36, ZFP36L2, ZG16B, ZNF385D

Column: 12885_2023_10675_MOESM1_ESM.xlsx-Table_S4-Unnamed_6
Caption: Supplementary Material 1
Genes (196): ADM, ALDOA, AMY2A, AMY2B, ANP32B, ANP32E, APOBEC3A, ARL6IP1, ASPM, AURKB, BCL2A1, BIRC5, C1QB, CCL2, CCL20, CCL3, CCL3L1, CCNA2, CCNB1, CCNB2, CD1C, CD300E, CD74, CDC20, CDK1, CDKN3, CEBPB, CEL, CELA2A, CELA3A, CELA3B, CENPE, CENPF, CENPM, CENPW, CKS1B, CKS2, CLPS, CLSPN, CLU, COXFA4L3, CPA1, CPA2, CPB1, CSTB, CTRB1, CTRB2, CTRC, CTSD, CTSL, CTSS, CXCL2, CXCL3, CXCL8, DDX39A, DEK, DNMT1, DTYMK, DUT, ERO1A, FAM111A, FBP1, FCER1A, FCGBP, FCN1, FN1, FPR1, FTH1, FTL, FXYD2, G0S2, GAPDH, GCHFR, GGH, GLUL, GP2, GPR34, GSTO1, GTSE1, H2AX, H2AZ1, H2AZ2, H4C3, HERPUD1, HIF1A, HLA-DPA1, HLA-DPB1, HLA-DQA1, HLA-DQB1, HLA-DRA, HLA-DRB1, HLA-DRB5, HMGB1, HMGB2, HMGB3, HMGN2, HMMR, HNRNPA1, HNRNPA2B1, IDH2, IFI27, IFI6, IL1B, IL1RN, INS, ISG15, JPT1, JUN, KIF20B, KLK1, KPNA2, LDHA, LMNB1, LSM4, LSM5, LY6E, MAD2L1, MARCO, MIF, MKI67, MMP7, MS4A6A, MT1X, MT2A, MZT2A, MZT2B, NAMPT, NFKBIA, NUCKS1, NUF2, NUPR1, NUSAP1, PCLAF, PCNA, PKIB, PLA2G1B, PLAC8, PLAUR, PLD3, PLIN2, PNLIP, PNLIPRP1, PRC1, PRSS1, PRSS3, PTMA, PTTG1, RAD21, RAD51AP1, RAN, RANBP1, RETN, RGS1, RNASE1, RPA3, RPS10, RRM2, S100A10, S100A12, S100A6, S100A8, S100A9, S100B, SDC2, SDS, SELENOP, SKA2, SLC11A1, SLC2A3, SMC2, SMC4, SNRPG, SOCS3, SOD2, SPC25, SPINK1, SPP1, SRGN, STMN1, SYCN, TIMP1, TK1, TMPO, TOP2A, TPX2, TUBA1B, TUBA1C, TUBB, TUBB4B, TYMS, UBE2C, UBE2S, VCAN, VIM, YWHAH, ZWINT
